Paper: PMC8317388
Source: Rummagene, which extracts columns of genes from supplementary tables. Genes are given as human symbols even where the study used another organism, and not in the table's order.

Column: 12920_2021_1038_MOESM1_ESM.docx-0-Gene_name
Caption: Additional file 1. Gene List for Targated NGS Panel
Genes (73): ABCB7, ABCG8, ADA, ADA2, ADD1, ALAS2, ALDOA, ANK1, BPGM, CDAN1, CDIN1, DKC1, ENO1, EPB41, FECH, G6PD, GATA1, GCLC, GPI, GPX1, GSR, GSS, GYPA, GYPC, HBA1, HBB, HK1, HMOX1, HSPA9, KCNN4, KIF23, KLF1, LPIN2, NT5C3A, PGD, PGK1, PIEZO1, PIEZO2, PIGA, PIGT, PKLR, PUS1, RPL11, RPL26, RPL27, RPL35A, RPL5, RPL9, RPS10, RPS17, RPS19, RPS24, RPS26, RPS27, RPS7, RTEL1, SBDS, SEC23B, SLC11A2, SLC19A2, SLC25A38, SLC2A1, SLC4A1, SPTA1, SPTB, STEAP3, STOM, TINF2, TMPRSS6, TPI1, TRNT1, UGT1A1, YARS2
